Gene lists read by software from the paper's tables and supplementary files (Rummagene). Names were converted to human gene symbols, whatever the organism studied; row order is not kept.

Genes (32): BCL2L1, SNCA, GABARAPL2, HDAC1, DRAM1, ATG16L1, CLN3, TGM2, NFKB1, CTSD, CASP3, IGF1, ATG10, ATG4B, SQSTM1, HSPA8, GABARAP, PTEN, TGFB1, WIPI1, CTSS, CXCR4, LAMP1, MAPK8, TNF, PIK3R4, MAP1LC3B, FADD, NPC1, ULK2, RPS6KB1, PRKAA1
Column: v319.xml-Table_1-Gene_name

Genes (22): MAPK8, DAPK1, TNFSF10, CXCR4, MAP1LC3B, IGF1, ULK1, FAS, BCL2, BAD, ATG10, TGM2, HGS, ULK2, ATG16L1, TMEM74, TNF, WIPI1, GABARAP, ATG4B, LAMP1, GABARAPL2
Column: v319.xml-Table_2-Gene_name

Paper: PMC10524720
